Paper: PMC12430091
Source: Rummagene, which extracts columns of genes from supplementary tables. Genes are given as human symbols even where the study used another organism, and not in the table's order.

Column: plants-14-02705.nxml-Table_5-Principal_Component
Genes (10): ATP5PF, F10, F11, F12, F2, F3, F5, F7, F8, F9
